Paper: PMC6518201
Gene lists read by software from the paper's tables and supplementary files (Rummagene). Names were converted to human gene symbols, whatever the organism studied; row order is not kept.

Column: jcm-08-00463.nxml--Unnamed_19
Genes (5): CAV3, MYBPC3, MYH6, MYH7, PRKAG2
